Paper: PMC8460029
Gene lists read by software from the paper's tables and supplementary files (Rummagene). Names were converted to human gene symbols, whatever the organism studied; row order is not kept.

Column: pone.0257595.s003.xlsx-Feuil1-Experimental_group_IMT_ET_n_16
Caption: The individual data points of all subjects’ pre and post training.https://doi.org/10.6084/m9.figshare.16606721.(XLSX)  Click here for additional data file
Genes (19): FAU HTR1E PSMD1 RPS13 RPS15 RPS16 RPS17 RPS18 RPS19 RPS20 RPS21 RPS23 RPS24 RPS25 RPS26 RPS27 RPS28 RPS29 RPS5
